Paper: PMC8429237
Gene lists read by software from the paper's tables and supplementary files (Rummagene). Names were converted to human gene symbols, whatever the organism studied; row order is not kept.

Column: v1.xml-Table_1-Unnamed_0; v1.xml-Table_2-Unnamed_0
Genes (14): C2, KIR2DL1, KIR2DL2, KIR2DL3, KIR2DL4, KIR2DS1, KIR2DS2, KIR2DS3, KIR2DS4, KIR2DS5, KIR3DL1, KIR3DL2, KIR3DL3, KIR3DS1

Column: v1.xml-Table_4-Composite
Genes (13): KIR2DL1, KIR2DL2, KIR2DL3, KIR2DL4, KIR2DS1, KIR2DS2, KIR2DS3, KIR2DS4, KIR2DS5, KIR3DL1, KIR3DL2, KIR3DL3, KIR3DS1

Column: v1.xml-Table_5-KIR_Gene
Genes (5): KIR2DL2, KIR2DL3, KIR2DS1, KIR2DS5, KIR3DS1
